Source: Rummagene, which extracts columns of genes from supplementary tables. Genes are given as human symbols even where the study used another organism, and not in the table's order.

Genes (13): SCO2, LYVE1, CYP3A5, KRT77, AMN, NUDT8, SOD2, LYPD2, B9D2, LGR5, B3GALT5, IDO1, PPP1CA
Column: msphere.00577-25-s0002.xlsx-Table_S5a-geneID

Genes (851): RPL39, WASL, SPAG8, S100A8, TP53, SAXO2, H2BC8, NRTN, YWHAH, BIRC2, PIK3CD, DNAI7, CDHR3, PRKACB, CASP9, CFAP100, ZMYND10, DYNLRB2, KRT18, CIMIP1, DEUP1, LRRC46, KIF24, DNAI4, EVPL, KRT5, KRT35, CFAP52, PIK3R3, DDX60, RNASE3, SKAP2, CASP10, PIERCE1, COL16A1, KRT85, ITGA9, DEFB118, RTP4, H2BC21, ODAD2, MUC2, KRT6C, IL2, IL25, PPP3R1, WFDC5, AK8, REG3A, CFAP96, CLEC4D, MADCAM1, CFAP91, INPPL1, SDC3, DNAH2, KRT78, IQCH, TTC23L, SPAG17, AKT3, PRSS3, FAM3A, IL4I1, AZU1, CCDC33, RSPH9, CFAP107, C11orf16, PTX3, CCNA1, IFNW1, IL17RA, PPP2R3C, KRT8, RNASE6, CLDN5, MYL12B, CFAP144, KRT76, RSPH10B2, MUC5AC, CATIP, IFNL2, TIPE2, ZNF273, ADAM23, LEAP2, CCDC148, MUC6, TSNAXIP1, ISG20, MOV10, MUC20, EFHB, CAPN1, ARHGEF6, ARG1, EGFR, SPATS1, JCHAIN, EPB41L2, CFAP46, KRT34, SPI1, CAP1, CXCL8, KRT3, CCDC74B, SPMIP6, KRT82, NFASC, MUC5B, DNAAF3, NME9, BID, USP15, CLDN11, DEFB119, CFAP157, MMP9, IQUB, HMGN2, CCDC146, MORN5, ZC3HAV1, SORBS3, KRT4, PPP3CB, BIRC3, IFNG, KRT33B, PPP2R2C, NT5C3A, KCNH2, NLRP3, MUC15, IL17RD, NLRC4, CCL13, MUC4, PLA2G1B, IL17F, S100A12, KRT23, ADGB, IRAK1, SDR42E2, ARPC2, VWA3B, BCL10, H2BC12, ZEB2, NLGN2, SPATA4, KRT17, MAP3K14, TEKT4, AIFM1, KRT36, LRRC74B, CADM3, C2orf81, KRT7, FHAD1, CNN2, IRF1, CCL22, DHX16, CX3CL1, DZANK1, RGS22, TTC16, TNFRSF1A, KRT77, KRT86, TGFBI, CFAP210, DNAAF8, TNFAIP6, LRRC71, FAM227A, TEKT2, SLPI, HLA-E, TIPE3, LDLRAP1, DSC1, AGBL2, BAD, CFAP47, LAMA3, CRAT, NRXN2, CLEC4A, PRKAR1B, KIAA2012, SPATA17, GRB7, CHGA, CD34, DFFB, MUC19, PPIL6, CDH4, PRSS2, FBN1, IQCK, H2BC4, CHUK, TRAF1, IL22, IL1RAP, PRKACG, CXCL14, CD74, NF2, REG1A, CHP2, CXCL6, CNTN1, RSPH10B, KRT24, MDK, HRAS, CXCL9, TRIM62, RIGI, PARVA, MVD, GBP1, IFIH1, KRT15, PIK3R2, PPP3R2, IL17A, CDH6, S100A9, MYD88, DCDC1, CARD9, WDR38, MX1, LAMC2, MUC8, IFNA7, CASP3, CABCOCO1, C7orf57, MPO, BTK, CCDC13, CD99, OVGP1, KRT14, MALT1, TSLP, RIBC1, BMP1, ECT2L, JAM3, DDIT4, KRT81, DEFB106A, CST9L, LRRC34, MAP4K2, NECTIN1, PRKX, KRT32, NPHP1, TLR2, GALP, MYCBPAP, SLC30A3, EVL, PLA2G6, KRT72, CDH8, VWF, RSPH4A, SCIMP, KLK5, KRT16, WFDC9, CD276, DNAAF1, LMNTD1, IL1A, CDSN, HOATZ, PIK3CB, IFNL1, ACTB, HPSE, CDHR4, IFNA5, IFNK, MPZL2, DEFA1B, BCL3, KRT25, CCDC157, PPP1R42, NLRP10, H2BC6, KRT9, ODAD3, CGAS, H2BC11, KRT27, SLC25A28, CFAP126, CLDN6, KRT40, GATA6, TEX9, CST9, COL9A1, TNFRSF11B, MUC13, NLGN3, XIAP, BTG4, SHC1, ITGA3, KRT75, CLDN18, CFAP74, DRC9, RNASE2, TSPAN4, NHERF4, KRT83, RRAS, ANG, MAP3K20, CLDN14, NLRP1, P2RY6, FBXO15, DYDC2, IFNA2, MAPK11, IKBKB, PIK3CG, TNFAIP1, KLK3, CADM2, DNAI1, KRT80, OAS1, PLCG1, CSF2RB, DNAI2, CIMIP2C, CCDC30, PF4V1, TNFAIP8, IL17RB, PRKAR1A, IFNA21, NFKB1, EFHC1, GNAI1, PRKAR2A, ACTN2, HRG, CASP7, CERCAM, ADAR, BPIFA1, IL2RB, MUC22, DMBT1, RSAD2, CFAP61, DNAJB13, RSPH14, MPZL1, DRC10, ATP1A3, NTRK1, DRC3, UBXN10, TF, PPBP, CFAP90, CD209, NF1, CDH11, FNDC11, ZBP1, RASA1, DNAAF11, CX3CR1, FANK1, LTF, TMEM270, COL17A1, IL1R1, LRRC23, CLEC4C, IL17REL, LAYN, ACTN1, GNAI2, SFTPD, TLR4, ZNF487, PIK3CA, CAPN2, CFAP53, IFI44L, ADRA1B, TREX1, FAM81B, NEK11, ELANE, RELA, PLCG2, LAMB3, SEMG2, ATM, H2BC7, CXCL1, TLR5, DNAH6, ICAM1, ACOD1, H2BC10, HTN3, CASP8, NAMPT, ZYX, FASLG, CRK, PIK3R5, DEFA3, TOGARAM2, PCDH1, CFAP206, NEK5, SPAG11A, HLA-A, TMEM232, KRT2, MUC16, DEFA6, MSN, TIPE1, AKAP14, SSBP3, NEXN, PGLYRP3, REG3G, ODAD4, TNFRSF10D, KRT12, PGLYRP4, CXCL13, TNFRSF10B, IL17C, DAW1, ICAM2, AMIGO2, HTN1, CXCL2, C1QTNF1, IFNA4, JADE2, IL3RA, DEFB1, IFIT3, CIMIP6, TEKT1, RPS19, RIPK1, SLC11A1, BAIAP2, PALS1, VAV2, C22orf15, DEFB136, PARD6G, NEGR1, KRT6A, RIBC2, AKT2, VWA3A, CDH15, SLIT2, KRT31, CCL20, CLDN9, CCDC180, LRRC18, ROPN1L, WFDC10B, TJP1, PF4, IL5RA, MUC17, WFDC11, MYL9, FLACC1, IL17B, IFNE, IL2RG, BCL2, PRKAR2B, IFNL4, ENDOD1, CHP1, IRS1, FBXW10, SGCE, PPP3CC, APOBEC4, KRT1, SPON2, FADD, ISG15, KLK7, IFNA6, CD86, CFAP95, TUBG1, IFNL3, DRC7, LCA5L, NECTIN2, PRR29, SAMD15, THBS3, WDR93, SPATA18, CFAP77, ICAM4, PML, DRC1, SYMPK, PIH1D2, IFNA14, DEFA1, ZMYND12, ROMO1, NOD2, IFIT5, PTEN, NECTIN3, KRT38, CALB2, SYK, F2, CNGA4, RSPH1, VASP, CLDN4, TSGA10, PIK3R1, MUC21, MUC7, EIF2AK2, DLG1, PRTN3, TRAF2, CFAP58, VCAN, CFAP99, IRF7, LYZ, CD274, DNAH12, NECTIN4, CXCL10, SPAG6, KRT10, IL3, SPEG, BCL2L1, NGF, RPL30, KRT74, ANKFN1, IRAK2, CCDC170, WFDC10A, SLC15A3, CFAP300, KRT6B, JUP, ANKUB1, LGALS4, SHROOM2, KRT37, TNFSF10, BAX, DEFA5, EMCN, CYCS, NEK10, DTHD1, TEKT3, VCL, CTNND1, IKBKG, CLEC7A, IL17RC, CTNNA1, NLRC5, LRGUK, IL17D, ITGB1, ADAMTS5, KRT39, VCAM1, CCDC24, CXCL11, REG1B, THY1, EFCAB6, WFDC3, OAS2, KRT19, IFNA10, CDK8, CDH3, IFNA16, DSC3, PGLYRP1, SAXO4, IL36G, MAK, FGA, TNFRSF10A, ZC2HC1C, HADH, MAPK15, IFNA1, DRC12, JAGN1, TTC29, ICAM5, KRT33A, WNK4, EXOG, CRB3, TRADD, MMP2, CLEC6A, ITGA10, ALOX15B, FGB, ADAM9, DNAH9, CFAP251, DEFB126, INSIG1, CTSG, CXCL5, SPRR2A, EXOC4, MYH10, CLDN19, ACTG2, DNAAF6, MYH9, SPACA9, LIMA1, LRRC43, OASL, FRMPD2, IL4R, PBX2, CCDC60, GBP2, C6orf118, SPAG11B, FLNC, IL4, IFIT2, CFLAR, ZNF474, CIMAP3, STK33, MNS1, RNASE7, PTK2, CFAP57, ENKUR, ACTG1, ARMC3, CLDN15, FYB1, SIRPA, CFAP45, KRT79, IFNA13, CCDC81, SPA17, MDH1B, DNAI3, ATG5, ITGA2, B4GALT1, DEFB4A, EFHC2, NFKBIA, CFAP70, KRT71, EFCAB10, RHOF, MX2, WFDC12, FAU, TMEM8B, MAP3K19, IRAK4, CLDN7, MUC1, CFAP276, CFAP43, CATSPERD, TIGD4, KRT84, CCL17, CASP6, C11orf97, WFDC13, TIAL1, CAMP, RNASE8, TRIM25, IFITM3, DRC5, CFAP161, LEKR1, DMP1, PI3, AMIGO1, MUC3A, CFAP299, KRT20, PLA2G5, TRO, CLDN8, TAOK2, IL1B, PACRG, FSCN1, TTC34, TNFAIP3, SPINK5, AMH, IFI6, IFITM1, ARMC2, PECAM1, PPP3CA, FOXJ1, NRAP, CFAP141, DEFB106B, IL36RN, DNAH10, DEFB114, CFAP184, CFAP54, APAF1, MAPK13, MAPK14, CFAP65, DEFB127, CCDC40, CLXN, MUC12, TSC1, RSU1, S100A7, HAMP, NLRC3, IFNA17, CLEC4E, CFAP20DC, CXCL3, ZBBX, IFNB1, IRAK3, KRT13, TNFAIP2, DFFA, GNLY, DCD, GAMT, PTPRC, DRC2, DNALI1, TNF, TNFRSF10C, STX4, MORN3, KRT28, TRIM5, SRC, EFCAB12, PFN1, ACTA1, OAS3, COLEC11, RARRES2, ADAM15, MUC3B, GAPDH, SEMG1, NLRP4, IFITM2, FAS, ENDOG, WFDC2, ACTN3, FBXL13, LRRIQ1, KRT73, MS4A4A, GTF2F1, BAK1, IL32, CFAP263, DEFA4, CAPSL, IFNA8, C1orf87, RAC2, AKT1, PRKACA, KRT26, ACTC1, PKD1, CDH1, PGC, IFIT1, IL17RE, BBOF1, HYDIN, COTL1, ACTN4, IL2RA, ODAD1, ITGB4, MORN1
Column: msphere.00577-25-s0002.xlsx-Table_S6-Gene

Paper: PMC12646005
